Paper: PMC3766266 (part 35 of 105)
Gene lists read by software from the paper's tables and supplementary files (Rummagene). Names were converted to human gene symbols, whatever the organism studied; row order is not kept.

Column: 1476-4598-12-70-S6.xlsx-c2_all_v3_1_symbols_7ARACNE_FAe-LDHA
Genes (1513): AAGAB, AASDHPPT, ABAT, ABCB7, ABCC10, ABCC5, ABHD2, ABLIM1, ACACA, ACADS, ACAN, ACAP3, ACAT1, ACBD3, ACOT7, ACOX1, ACOX2, ACP1, ACSM3, ACTA1, ACTG2, ACTN4, ADAM19, ADAM9, ADAT1, ADCY3, ADD3, ADGRF3, ADGRG1, ADIPOQ, ADM, ADORA3, ADSL, AGPS, AGRP, AGTR2, AHCTF1, AIF1L, AJAP1, AKAP19, AKR1C1, AKT2, AKT3, ALCAM, ALDH1A1, ALDH1A2, ALDH1A3, ALDH6A1, ALG13, ALG3, ALG5, ALOX12, ALPG, ALX4, AMBRA1, AMD1, AMIGO2, AMOT, AMPD1, ANAPC13, ANG, ANK3, ANKRD1, ANKRD27, ANKRD44, ANP32E, ANXA2R, ANXA5, AOC2, AP1G2, APBB2, APOA5, AQP3, AQP9, ARF4, ARFGEF2, ARGLU1, ARHGAP33, ARHGDIA, ARHGDIB, ARHGEF10, ARHGEF11, ARMCX6, ARRDC3, ASB12, ASH1L, ASIC3, ASPH, ATF3, ATF5, ATG5, ATP13A3, ATP1A1, ATP1B1, ATP5F1A, ATP5IF1, ATP5MC1, ATP5MC3, ATP5PO, ATP6V0A1, ATP6V0C, ATP6V1C1, ATP8B4, AURKA, AURKB, AVL9, AVP, B3GALT2, B3GAT3, B4GALT1, BAD, BAG1, BAMBI, BARX1, BBC3, BCAT1, BCKDHA, BCL2, BCL2A1, BCL2L11, BCL7C, BFAR, BICD1, BIRC3, BLNK, BLOC1S6, BMI1, BRCA1, BRCC3, BRD2, BRD3, BTG2, BTG3, BUB1, BUB1B, BYSL, C11orf52, C11orf87, C1QB, C1orf226, C2, C3AR1, C6, C9, CA10, CA2, CA4, CACNA1I, CACNA2D2, CACNB1, CAD, CALB2, CALM1, CALM2, CALML5, CALR, CAMK1G, CAMK2G, CAMK2N1, CAMLG, CAND1, CAPNS1, CAPRIN2, CAPZB, CARHSP1, CARS1, CASP1, CASP2, CASP8AP2, CASP9, CBFA2T2, CBS, CCDC102A, CCDC80, CCDC87, CCL13, CCL4, CCL8, CCN4, CCNA2, CCNB2, CCND1, CCND2, CCNE1, CCNJL, CCNT1, CCNT2, CCT2, CCT5, CD151, CD28, CD3D, CD44, CD47, CD48, CD55, CD63, CD68, CD74, CD79B, CD8B, CD9, CDC20, CDC25A, CDC25C, CDC42, CDC50B, CDC6, CDC7, CDCA8, CDH11, CDK1, CDK4, CDK8, CDKN1C, CDKN2A, CDNF, CDT1, CDV3, CELF2, CENPA, CENPH, CENPN, CEP350, CEP43, CEP68, CERS4, CFH, CFI, CHCHD2, CHIC2, CHKA, CHLSN, CHML, CHMP6, CHST7, CHUK, CIDEC, CKLF, CLC, CLDN18, CLDN4, CLDN7, CLDN8, CLIP2, CLSTN1, CLTA, CMC4, CMPK2, CNBP, CNOT2, CNOT3, CNOT8, CNRIP1, CNTN1, CNTNAP3, COCH, COL12A1, COL18A1, COL1A1, COL1A2, COL3A1, COL4A4, COL5A1, COL5A2, COL8A1, COMMD8, COQ8A, CORO7, COX5A, COX7B, COX7C, CPB1, CPB2, CPD, CPE, CPM, CPT1A, CR1, CRABP2, CREB3L4, CREM, CRHBP, CRYL1, CRYM, CSGALNACT1, CSNK1E, CSNK2B, CSRNP1, CSTF2T, CTNNA1, CTRB2, CTSC, CTSF, CTSL, CTSS, CTSW, CUL1, CUL7, CWH43, CXADR, CXCL1, CXCL10, CXCL2, CXCL5, CXCR4, CYBA, CYLD, CYP1A2, CYP26B1, CYP27A1, CYP2A7, CYP2C9, CYP3A7, CYP4B1, CYRIA, CYTH2, CYTH3, CYTIP, CYTL1, DAG1, DAPK1, DAPP1, DCHS1, DCLK1, DCLRE1C, DCPS, DCTN1, DCTN6, DDAH1, DEDD, DEFB1, DEFB107A, DEGS1, DENR, DEPDC7, DEPP1, DHFR, DHODH, DHX15, DHX30, DIMT1, DIPK1B, DIPK2A, DKK1, DLC1, DLG4, DLK1, DLL3, DLX3, DMAC2L, DNAAF11, DNAH1, DNAI4, DNAJA1, DNAJA4, DNAJB1, DNAJB14, DNAJB2, DNAJB4, DNAJC2, DNAJC6, DNASE1L3, DNTT, DOCK4, DOK6, DPF3, DPYD, DRC4, DRC8, DSE, DST, DUSP11, DUSP6, DVL2, DVL3, DYNC1I1, DYRK2, E2F3, E2F4, EBF4, EBPL, ECE2, ECM1, EDN1, EED, EEF1A1, EEF1G, EEF2, EEIG2, EFHD2, EFTUD2, EGR2, EIF2B1, EIF2B4, EIF4A1, EIF4E2, ELAVL1, ELAVL3, ELF1, ELK4, ELN, ELOVL1, ELOVL2, EMID1, EMILIN1, EMP1, ENG, ENPP2, EP300, EPCAM, EPHA1, EPHA3, EPRS1, EPSTI1, ERBB4, ERCC5, ERCC6, ERP44, ESD, ETNK1, ETNK2, ETS2, ETV1, EVI2B, EVL, EXD2, EZH2, EZR, F13B, F3, F5, F9, FA2H, FABP4, FAM133B, FAM162A, FANK1, FASN, FBLIM1, FBN1, FBXL5, FBXO2, FBXO27, FBXO33, FBXO6, FBXW4, FCER1G, FCGBP, FCN3, FDX1, FEN1, FEV, FGA, FGF14, FGF9, FKBP2, FKRP, FLNB, FLRT3, FLT4, FMO2, FMO3, FMOD, FMR1NB, FOS, FOSB, FOXA1, FOXB1, FOXC2, FOXO4, FOXQ1, FRAT2, FRK, FRZB, FST, FSTL5, FXYD5, FYCO1, FYN, FZD2, FZD3, G3BP2, G6PC1, GAA, GABARAPL1, GABRQ, GAD2, GADD45G, GADL1, GALNT3, GAR1, GART, GAS1, GAS2L3, GATA1, GBA2, GBF1, GBP2, GCDH, GDF6, GDPD3, GFER, GFUS, GGH, GINS4, GJA1, GLS, GLTP, GLYATL2, GMDS, GMFG, GMNN, GMPR, GNA13, GNAI1, GNAI2, GNAO1, GNAQ, GNB1, GNB3, GNB4, GNE, GNG2, GNGT2, GNLY, GOLGB1, GOT1, GPBAR1, GPCPD1, GPD1, GPM6B, GPR22, GPRC5A, GPX5, GPX7, GRB2, GSG1, GSK3B, GTF2H2, GTSE1, GUCY1B1, GYPC, GYS1, GZMH, H2AC6, H2BC12, H2BC21, H3C1, H4C13, H4C4, HADH, HADHA, HAS1, HAT1, HBZ, HCCS, HCLS1, HDAC1, HDAC11, HDAC5, HEMGN, HERPUD1, HES3, HES6, HEXIM1, HHEX, HINT1, HK3, HLA-B, HLA-C, HLA-DMA, HLA-DPB1, HLA-DQB1, HLA-DRB4, HLA-G, HLX, HMG20A, HMGA2, HMGB1, HMGCR, HMGN2, HMOX1, HNF1B, HNRNPA0, HNRNPC, HOXC5, HOXD8, HP, HPCAL1, HPN, HS3ST3A1, HSBP1, HSD11B1, HSD17B11, HSP90AA1, HTATIP2, HTR3A, HTR7, HYCC1, ICA1, ICMT, ID2, IDH3B, IER2, IFI16, IFITM1, IFNA14, IFNA16, IFNA2, IFNA5, IFT80, IFTAP, IGBP1, IGF1R, IGF2, IGF2BP2, IGF2BP3, IGFBP3, IGFBP5, IGFN1, IK, IKBKB, IL13RA1, IL18BP, IL18RAP, IL1R1, IL23A, IL2RB, IL33R, IL4R, IL6, IL6ST, IL9R, INHBE, INPP5A, INSIG1, INTS13, INTS8, INTU, IP6K1, IP6K2, IPO5, IQGAP3, IRAK3, IRF2, IRF2BPL, ISG20, ITGA3, ITGA4, ITGA6, ITGAM, ITGAV, ITGB4, ITGBL1, ITM2A, ITM2B, ITPR1, ITPR2, ITPR3, JPT1, JUNB, KAT7, KAZN, KCNJ14, KCNJ15, KCNN4, KCTD1, KCTD12, KDM1A, KDM4B, KDM5C, KDM5D, KDM6A, KHK, KHNYN, KIF15, KIF3B, KIF3C, KIF5C, KIFC2, KITLG, KLF7, KLF9, KLRC1, KLRG1, KNG1, KNL1, KNSTRN, KPNB1, KRT15, KRT17, KRT4, KRT7, KRT78, L3MBTL4, LAMB1, LAMB2, LAMB3, LARP6, LARS1, LASP1, LDHB, LDHC, LEFTY1, LEPR, LGALS3BP, LGR5, LHX1, LILRB1, LIPE, LIPI, LITAF, LLGL2, LMNA, LMO4, LMOD2, LNPEP, LOX, LPL, LPXN, LRAT, LRATD1, LRR1, LRRC20, LRRC59, LRRD1, LSM6, LSMEM1, LSP1, LTB, LTBP1, LTBR, LTF, LTK, LUC7L, LURAP1L, LY75, LYN, MACF1, MACIR, MAD1L1, MAD2L1, MAGEA6, MAGOH, MAGOHB, MAML3, MANEA, MAOB, MAP2K4, MAP2K7, MAP3K2, MAP3K7, MAP4, MAP4K3, MAP4K5, MAP7, MAPK1, MAPK13, MAPK7, MAPK8, MAU2, MAX, MBD5, MBL2, MBOAT7, MBP, MCCC1, MCL1, MCM2, MCM3, MCOLN2, MCPH1, MDFI, MDH2, MDM2, MDN1, MED1, MED24, MEOX1, METTL1, METTL16, MFAP2, MGLL, MGST1, MGST3, MICAL2, MINDY1, MINPP1, MLLT1, MLLT3, MLLT6, MLNR, MLX, MLXIP, MMP14, MNDA, MPEG1, MPG, MPHOSPH9, MPP1, MPP2, MPV17, MRC1, MRC2, MRGPRF, MRPL22, MRPL4, MRPL44, MRPL58, MRPS12, MRPS18C, MRPS25, MRPS6, MS4A6A, MS4A8, MSH2, MSH6, MSL1, MSR1, MT1B, MT1E, MT2A, MTCH1, MTHFD1, MTHFD2, MTMR2, MTMR6, MTMR9, MTNR1A, MTTP, MUC16, MXI1, MYB, MYC, MYCL, MYCN, MYD88, MYG1, MYH8, MYNN, MYO1B, MYO1E, MYO1F, NBPF1, NCAN, NCAPD2, NCKAP1L, NDE1, NDN, NDRG1, NDUFA10, NDUFA9, NDUFS8, NDUFV1, NDUFV3, NECAB2, NECAP1, NECTIN2, NEFH, NEK2, NEK3, NEK7, NELL1, NEMP1, NEU1, NFASC, NFATC2, NFKB1, NFKBIA, NFX1, NFYB, NGF, NHERF4, NHLRC4, NHSL3, NIBAN1, NINJ1, NIPSNAP1, NIT2, NLK, NLRX1, NME7, NNAT, NOTCH4, NPAS3, NPAS4, NPEPL1, NPIPB3, NPR3, NPRL2, NPTX2, NQO1, NR2F2, NRAS, NRDE2, NREP, NRF1, NRL, NRXN3, NT5E, NUB1, NUDCD2, NUDT21, NUP160, NUP35, ODC1, OIP5, OMD, OR10A5, OR10V1, OR2D3, OR4X2, OR52M1, OR6K6, OSTM1, OTC, OTULINL, OTX2, P2RY12, P3H4, PA2G4, PABIR1, PABPN1, PACS2, PACSIN2, PAK1, PAK2, PANK3, PANK4, PANX1, PAPOLA, PAPOLG, PAQR5, PARD6A, PARP1, PATJ, PAWR, PBDC1, PBX1, PC, PCCB, PCDHA9, PCDHB16, PCDHB5, PCDHGA3, PCK2, PCNA, PCNX1, PCSK7, PDE3B, PDE5A, PDE8A, PDGFA, PDGFD, PDGFRL, PDHA1, PDLIM7, PDP1, PDXK, PDZRN3, PEA15, PECAM1, PEG10, PER3, PEX3, PEX6, PFAS, PFDN1, PFKL, PFKM, PFN2, PGAM1, PGK1, PHEX, PHF1, PHLDA1, PI4K2A, PI4KB, PIAS1, PIAS3, PICK1, PIEZO2, PIGF, PIK3CA, PIK3CD, PIK3CG, PIK3IP1, PIK3R1, PIK3R3, PIM2, PIP4K2C, PITX1, PITX2, PITX3, PKIA, PLA2G2F, PLA2G4A, PLA2G6, PLAAT3, PLAUR, PLCB2, PLCB3, PLCE1, PLCG1, PLCL2, PLEKHA5, PLIN2, PLK2, PLK4, PLPP1, PLXNA2, PLXNC1, PLXND1, PMAIP1, PMM2, PNKD, PNP, PNPT1, PNRC1, POC1A, PODXL, POLD2, POLD3, POLG2, POLQ, POLR2A, POLR2D, POLR2K, POLR2L, PON2, PON3, PPARG, PPBP, PPIA, PPID, PPIF, PPIL1, PPM1L, PPP1R12A, PPP1R2C, PPP1R3C, PPP2R1B, PPP2R5E, PPP3CB, PPP3R1, PRAMEF17, PRDM1, PRDX6, PRICKLE1, PRIM2, PRKACA, PRKACB, PRKACG, PRKAR1A, PRKCA, PRKCB, PRKCD, PRKCQ, PRKX, PRMT1, PRMT2IP, PRMT7, PROC, PRPF31, PRSS23, PRTN3, PRUNE1, PSG3, PSMA2, PSMB4, PSMB6, PSMC2, PSMC4, PSMD1, PSMD11, PSMD3, PSMD4, PSMD7, PSMD8, PSTPIP2, PTCD1, PTGES, PTGIR, PTGR1, PTGS2, PTHLH, PTK2, PTMA, PTP4A1, PTPN18, PTPN2, PTPN21, PTPRE, PTPRJ, PTPRM, PUM1, QDPR, QPCT, QTRT1, R3HDM4, RAB11FIP1, RAB13, RAB30, RAB4A, RAB5A, RABGAP1L, RAC2, RACK1, RAD52, RAF1, RALBP1, RAP1A, RAP1GDS1, RAPH1, RARB, RARRES1, RARRES2, RASD1, RASL11A, RASSF2, RBL1, RBM25, RBM47, RBPMS, RCAN1, RCOR1, RDH16, REL, REPS2, RFC4, RGL1, RGS1, RGS10, RGS13, RHAG, RHOA, RHOB, RHOF, RHOG, RHOQ, RICTOR, RIN2, RINL, RMI2, RNASE7, RNF115, RNF125, RNF126, RNF144B, RNF150, RNF38, RNF44, RO60, ROBO1, ROCK2, RPAP1, RPIA, RPL13, RPL15, RPL22, RPL27A, RPL29, RPL3, RPL35A, RPL39, RPL6, RPRM, RPS2, RPS4Y1, RPS6KA1, RPS6KA2, RPS6KA3, RPSA, RRAGD, RRAS2, RREB1, RRM2, RRP8, RRS1, RSKR, RTP4, RTRAF, S100A11, S100A13, S100A4, S100A6, S100A7, S100B, S100P, S1PR2, SAMD5, SAP30, SAP30BP, SAT1, SBK1, SCG2, SCLY, SCRN1, SDC1, SDC2, SDCCAG8, SDF2, SEC22B, SEC23A, SEMA3C, SEMA4F, SEMA7A, SEPTIN6, SEPTIN9, SERP1, SERPINB1, SERPINE1, SERPINE2, SFN, SFRP1, SFT2D2, SGCG, SGF29, SGK1, SH3BP4, SHC1, SHC2, SHC3, SHMT2, SHOC2, SIDT1, SIGIRR, SIGLEC8, SIRPA, SIRT1, SIRT2, SIRT5, SIX1, SLA, SLC12A2, SLC15A2, SLC16A1, SLC20A1, SLC25A13, SLC27A2, SLC27A3, SLC27A6, SLC30A5, SLC30A7, SLC38A2, SLC39A14, SLC39A8, SLC3A2, SLC45A2, SLC47A1, SLC5A1, SLC5A5, SLC6A9, SLCO2B1, SLIT3, SLPI, SLU7, SMARCA4, SMARCD3, SMC3, SMC4, SMPDL3B, SMURF2, SNAPC1, SND1, SNRPC, SNRPF, SOAT1, SOCS3, SOSTDC1, SOX13, SOX3, SOX4, SP3, SPAG16, SPAG8, SPARC, SPATA13, SPDEF, SPDL1, SPHK1, SPHK2, SPOP, SPP1, SPRY4, SPTSSB, SQOR, SRP72, SRP9, SRPK2, SRSF4, SRSF7, SS18, SSNA1, SSPN, SSR1, ST6GAL1, ST6GALNAC2, ST6GALNAC5, ST7L, STAM2, STAT3, STAT5A, STEAP3, STK11, STK32B, STMN3, STMN4, STX17, SULT1A1, SUN1, SUPT7L, SUPV3L1, SVIL, SYCP1, SYK, SYNGR1, SYNPO, SYT1, SYT13, TAF12, TAGLN2, TAP1, TAP2, TARP, TBC1D9B, TBL2, TBL3, TCEA3, TCF4, TCF7, TCIRG1, TCTA, TESK1, TFAP2C, TFCP2, TFEC, TFF2, TFPI2, TGFBI, TGFBR2, TGIF2, TH, THBS1, THBS4, THY1, TIAM1, TIAM2, TIFAB, TIMM10, TIMM8A, TIMP2, TIMP3, TIPE1, TK1, TLCD3B, TLE1, TLE6, TLN2, TLR8, TLR9, TM4SF1, TMEM17, TMEM200B, TMEM253, TMEM263, TMEM267, TMEM50B, TMEM64, TMX4, TNC, TNFAIP1, TNFAIP2, TNFAIP3, TNFRSF14, TNFSF10, TNNC2, TOMM70, TOP1, TOP2A, TOP2B, TOP3A, TOP3B, TP53, TPD52, TPI1, TPK1, TPM1, TPM3, TPMT, TRABD, TRADD, TRAF6, TRAFD1, TRAIP, TRANK1, TRAPPC1, TRAPPC5, TREX1, TRIL, TRIM21, TRIM22, TRIM28, TRIM37, TRIM38, TRIM4, TRIO, TRPV2, TSPAN13, TSPAN5, TSPAN6, TST, TTC28, TTC38, TTF2, TUBA1A, TUBA3E, TUBA4A, TUBB2A, TUBD1, TUBG2, TXNDC12, TXNRD1, TYK2, UBA3, UBAC1, UBAP2L, UBD, UBE2E1, UBE2I, UBE2L3, UBE2L6, UBE2S, UBE2T, UBP1, UFM1, UGDH, UGT1A6, UGT1A9, UGT2B10, UGT2B15, UMPS, UNC5B, UNCX, UQCR10, UQCRC2, USP22, USP37, USP46, VAMP8, VDR, VEGFC, VGLL3, VIM, VPREB3, VPS13A, VPS25, VPS36, VPS54, VWA5A, VWF, WASF1, WASL, WBP2, WDFY1, WDFY3, WDHD1, WDR43, WDR76, WNK1, WNT2, WNT5B, WWP1, WWP2, WWTR1, XAF1, XBP1, XDH, XK, XRN2, XXYLT1, YEATS4, YES1, YIPF6, YWHAH, ZAP70, ZBTB7A, ZC3H12A, ZDHHC18, ZDHHC20, ZFHX4, ZFP36, ZFP57, ZFP62, ZFX, ZFYVE27, ZHX1, ZIC2, ZMPSTE24, ZNF101, ZNF177, ZNF367, ZNF423, ZNF532, ZNF600, ZNF608, ZNF639, ZNF79, ZNF804A, ZNF823, ZNRF1, ZSCAN18

Column: 1476-4598-12-70-S6.xlsx-c2_all_v3_1_symbols_7ARACNE_FAe-G6PC
Genes (1517): AATF, ABAT, ABCB1, ABCC1, ABCG5, ABHD5, ACAA2, ACHE, ACKR1, ACKR3, ACO2, ACP2, ACP5, ACSM3, ACTB, ACTG1, ACTN1, ACTN2, ADAM17, ADAT2, ADCY10, ADCY4, ADD3, ADGRF1, ADGRG1, ADH1C, ADH6, AEBP1, AFAP1, AFF2, AGGF1, AGT, AGTR1, AHCY, AHNAK, AIF1L, AK1, AK4, AKAP9, AKR1B1, AKR1C3, AKR7A3, AKT1, ALCAM, ALDH1A2, ALDH1A3, ALDH2, ALDH3B1, ALG9, ALOX5, AMIGO2, AMOTL2, ANGPT1, ANGPTL4, ANKH, ANKLE2, ANKRD1, ANXA13, ANXA3, ANXA8L1, AP1M2, AP1S2, AP3M1, AP3S2, APC, APH1A, APLNR, APLP1, APOBEC3A, APOBEC3B, APOE, APOL6, APP, AQP3, AQP6, AQP9, ARAF, ARF4, ARG2, ARHGAP11A, ARHGAP17, ARHGAP19, ARHGAP22, ARHGEF17, ARHGEF18, ARHGEF3, ARHGEF5, ARHGEF6, ARL16, ARL4C, ARPC4, ARPC5, ARPC5L, ARRB1, ARRB2, ARSK, AS3MT, ASB17, ASB5, ASIC1, ASNS, ASPM, ASXL1, ATF1, ATF3, ATOSA, ATOX1, ATP1B1, ATP2A2, ATP2B4, ATP5MC2, ATP5MF, ATP5PF, ATP6V0B, ATP6V0E2, ATP6V1G2, ATRN, ATXN10, ATXN7L3, AURKA, AVPR2, B3GALNT1, B3GNT6, BACE1, BAD, BAG1, BAZ1A, BBX, BCAP29, BCCIP, BCL2, BCLAF3, BDH1, BHLHE40, BID, BIK, BIRC3, BIRC5, BIRC7, BLVRA, BMP1, BMP5, BMP8A, BMPR2, BPNT2, BPTF, BRD3OS, BRD7, BSDC1, BTAF1, BUB1, BYSL, C11orf24, C17orf100, C1QB, C1orf21, C3, C4BPA, C5orf34, C5orf46, C6orf141, CA12, CA8, CA9, CACNA1H, CACNA1I, CACNG3, CACNG4, CACTIN, CALCA, CALHM6, CALML5, CAMK2B, CAMK2D, CAMK2G, CAND2, CAP1, CAPN6, CAPN9, CASP7, CASQ2, CAV1, CAVIN1, CAVIN2, CAVIN3, CBLN1, CBX2, CBX5, CCDC127, CCDC28B, CCDC50, CCDC54, CCDC68, CCL20, CCL3, CCL4, CCL5, CCL7, CCN1, CCNA2, CCNB1, CCND1, CCNE2, CCNG2, CCNH, CCNT2, CCT3, CCT8, CD1D, CD244, CD3E, CD3G, CD46, CD58, CD7, CD74, CD81, CD83, CD9, CD99, CDC16, CDC23, CDC25B, CDC26, CDC27, CDC37, CDC42, CDC42EP1, CDC42SE1, CDC42SE2, CDC45, CDC7, CDCA3, CDCA5, CDCA7L, CDH11, CDH16, CDH2, CDH3, CDK2, CDK4, CDK5, CDK5R1, CDKL2, CDKN1A, CDKN1B, CDON, CDSN, CEBPA, CEBPD, CELF2, CENPB, CENPK, CEP152, CEP55, CEP76, CFLAR, CFTR, CHCHD5, CHD3, CHD4, CHD7, CHEK1, CHKA, CHMP4A, CHMP5, CHN1, CHST11, CHST4, CIB2, CKS1B, CKS2, CLDN1, CLDN18, CLDN23, CLEC1A, CLIC4, CLK4, CLN5, CLU, CNOT7, CNR1, COA3, COL11A1, COL18A1, COL1A1, COL27A1, COL3A1, COL4A1, COL4A2, COL4A5, COL6A1, COL6A3, COLGALT1, COMMD1, COPS3, CORT, COX10, COX17, COX6A2, COX7B, COX8A, CP, CPNE2, CPPED1, CPT1C, CR1, CRABP1, CRABP2, CRACR2A, CRAT, CREM, CRHBP, CSF1, CSF2RB, CSF3, CSGALNACT2, CSN1S1, CSNK1E, CSPG5, CSRNP3, CSTA, CSTF2T, CTNNA1, CTNND1, CTSV, CTSZ, CUL4B, CX3CL1, CX3CR1, CXCL1, CXCL11, CXCL2, CXCL3, CXCL5, CXCL6, CXCR4, CYBB, CYFIP2, CYP2F1, CYP2S1, CYTH3, DAAM1, DAB2, DACH2, DAD1, DAPK1, DAPK2, DBI, DBNL, DBP, DCAF7, DCBLD2, DCC, DCK, DCTN3, DDAH1, DDR1, DDX18, DDX27, DDX52, DEFB108B, DENND1B, DENND2B, DEPDC7, DEPP1, DERL2, DHFR, DHRS1, DHRS3, DHRS7, DHX38, DKK3, DLAT, DLGAP5, DNAJB1, DNAJB6, DNAJB9, DNAJC12, DNAJC2, DNAJC6, DNAL4, DNM1L, DOCK10, DOCK11, DOCK5, DOK6, DPP6, DRAM1, DRAP1, DSG2, DTX1, DUSP5, DUSP6, DUT, DYNC2I2, DYNLL1, E2F2, E2F3, E2F5, EBNA1BP2, ECM1, EDN1, EEIG1, EGF, EGFLAM, EGR2, EHD4, EI24, EID1, EIF2B5, EIF4EBP1, EIF5A2, ELANE, ELAVL1, ELAVL3, ELF5, ELL2, ELOVL5, ELOVL6, ELP5, EMP2, ENAH, ENDOG, ENPP1, ENPP5, EPHA10, EPPIN, EPS8L1, EPX, ERBB2, ERC1, ERGIC3, ERI2, ERLIN1, ERO1B, ERRFI1, ETS2, EVA1C, EVI2A, EVL, EXO1, F2RL1, FAAH, FABP4, FADS1, FAHD2A, FAM107A, FAM174B, FAM174C, FAM178B, FAM20A, FAM241A, FAM3A, FAM3C, FAM91A1, FANCD2, FBN1, FBXL16, FBXO11, FBXO4, FBXW5, FERMT1, FES, FGD3, FGF20, FGF8, FGR, FHIT, FHL1, FIRRM, FLAD1, FLNB, FLRT3, FMNL2, FN1, FOXA2, FOXD3, FOXF1, FOXO1, FOXP2, FPGT, FRAT1, FRMD5, FSCN1, FST, FSTL1, FUT8, FXN, FXYD5, FZD3, FZD8, G0S2, G3BP1, G6PD, GABBR1, GABRP, GAD1, GADD45B, GALNT3, GALNT5, GALNTL5, GATA6, GBE1, GBP7, GCC2, GCH1, GDF15, GDI1, GDI2, GDNF, GDPD2, GFI1B, GIGYF1, GIMAP4, GJA1, GJA3, GLRX2, GLS, GLYATL1, GMDS, GMFB, GMPPB, GMPR, GNAI2, GNAI3, GNAZ, GNB1, GNG2, GNG3, GNS, GOLGA8A, GOLM1, GOT1, GOT2, GPI, GPM6A, GPR18, GPRASP3, GPX7, GRAP2, GREB1, GREB1L, GREM1, GSTA3, GSTM4, GSX2, GTF2I, GUK1, H1-0, H2AC11, H2AC12, H2AC6, H2BC17, H3C1, H3C10, H3C4, H4C14, H4C3, H4C6, HADHB, HARS1, HAUS1, HAUS3, HBEGF, HCCS, HDAC11, HDAC3, HDAC6, HDAC7, HGFAC, HIGD1A, HINT1, HIPK3, HIVEP2, HLA-DMA, HLA-DPA1, HLA-DQA1, HLA-DQB1, HLA-DRB1, HLA-E, HLA-G, HMBS, HMGB1, HMGCL, HMGCS2, HMGN1, HMOX1, HNRNPA3, HNRNPD, HNRNPU, HOPX, HOXA6, HOXB7, HOXB9, HOXD11, HPGD, HPX, HS6ST2, HSBP1, HSP90AA1, HSP90AB1, HSP90B1, HSPA13, HSPA2, HSPA4, HSPA5, HSPA6, HSPB1, HSPB3, HSPBP1, HTR1A, HYAL1, ICA1L, ICAM1, ICOSLG, ID2, IDH1, IDH3B, IDS, IER5L, IFI16, IFI27L1, IFIT2, IFIT3, IFITM1, IFNA16, IFNA17, IFNAR2, IFRD1, IFT20, IGBP1, IGF1R, IGF2BP3, IGFBP3, IGFBP4, IGFBP6, IKBKG, IL15RA, IL18R1, IL1RN, IL32, IL36A, IL3RA, IL6ST, ING2, INSR, IPPK, IRF1, IRGM, IRS2, IRX1, ITGA2B, ITGAE, ITGAL, ITGB1BP1, ITGB3BP, JAKMIP2, JAM2, JMJD7-PLA2G4B, JRK, JUNB, KANK2, KCNB1, KCNJ15, KCNJ6, KCNK3, KCNMB1, KDELR2, KDM5A, KHDC4, KIAA1217, KIF23, KIF4A, KIF5A, KLF13, KLF2, KLHL24, KLHL5, KLHL9, KLK6, KLRK1, KPNA2, KRT13, KRT17, KRT27, KRT71, KRT73, KYNU, L3MBTL3, LAD1, LAMB3, LANCL2, LATS2, LCE2D, LCN2, LCP1, LDAH, LDHA, LDHB, LDLR, LDLRAD4, LECT2, LENG1, LGALS1, LGALS2, LGALS3, LGALSL, LHX8, LLGL2, LMNA, LOX, LPAR6, LPCAT3, LPIN3, LRG1, LRP4, LRRC17, LSP1, LSR, LSS, LTB4R2, LUZP4, LXN, LY6D, LY6E, LY75, LYPD2, LYPD3, LYPLA1, LYRM1, MAG, MAGEA4, MAGEF1, MALT1, MAN2A2, MAOA, MAP1B, MAP2K1, MAP2K5, MAP2K6, MAP3K6, MAP3K7, MAPK13, MAPK3, MAPK8, MAPKAP1, MARCKSL1, MAX, MB, MBD2, MC2R, MCF2, MCL1, MCM4, MCM5, MCM7, MCTP1, MDH1, MDM2, ME1, MECOM, MED21, MEF2D, MERTK, MET, METTL25B, MEX3B, MGARP, MGLL, MGMT, MGST1, MIP, MIS18BP1, MLLT11, MLPH, MME, MMP13, MMP28, MNAT1, MOB3B, MOB3C, MOS, MPDZ, MPIG6B, MPL, MPPE1, MPPED1, MR1, MRE11, MRPL45, MRPS12, MRPS2, MSC, MSH6, MSLN, MSMB, MSMO1, MT1H, MT1M, MT1X, MT2A, MT4, MTA1, MTA3, MTCL1, MTDH, MTERF1, MTHFD1, MTHFD2L, MTM1, MTMR4, MTNR1A, MXRA5, MYB, MYC, MYH11, MYH8, MYL5, MYLIP, MYO1D, MYO5C, MYO9B, MYOT, N4BP2L2, NAB2, NADK2, NAXD, NCAN, NCDN, NCOA3, NCOA6, NCOA7, NCS1, NDUFAB1, NDUFB3, NDUFS1, NDUFS4, NDUFV2, NEDD4, NEDD4L, NEK2, NES, NETO2, NEU1, NFATC1, NFIL3, NFKB2, NFKBIZ, NGF, NHERF1, NINJ1, NKIRAS2, NKX2-2, NOL3, NOLC1, NOP14, NOVA1, NPAS2, NPC1, NPTX2, NPY1R, NR1I3, NR4A2, NRAS, NRP1, NT5C2, NT5DC2, NTNG1, NTRK3, NUMBL, NUP155, NUP88, NXT2, NYX, OASL, OAT, OAZ2, OAZ3, OCEL1, ODC1, OGA, OGN, OLFML3, OPLAH, OPRD1, OR10J1, OR10P1, OR2AG1, OR2C1, OR4B1, OR52K2, OR5M9, ORC1, ORC6, ORM2, OSBP2, OTP, OTUD4, OVOL2, P3H2, P4HB, PA2G4, PABPC1, PABPC4, PAFAH2, PAK2, PANX2, PAPSS2, PAQR5, PCDH7, PCDH9, PCK2, PCLAF, PCM1, PCNA, PCOLCE2, PCSK7, PDC, PDCD6IP, PDE3B, PDE4B, PDE5A, PDE8A, PDGFB, PDGFC, PDGFRA, PDGFRL, PDK3, PDLIM5, PDLIM7, PDPN, PDXK, PDZD2, PEA15, PELI2, PEMT, PES1, PEX2, PEX5, PFKL, PFKP, PGA4, PGS1, PHB1, PHF1, PHKG2, PHLDA2, PHTF2, PHYHIPL, PIEZO1, PIGA, PIGT, PIK3CA, PIK3CB, PIK3CD, PIK3R1, PIK3R2, PILRA, PIM1, PLA2G4D, PLA2G4E, PLAAT3, PLAC8, PLAGL2, PLCB3, PLCB4, PLCG1, PLCG2, PLCL1, PLEC, PLEKHA5, PLEKHH2, PLG, PLIN2, PLK1, PLK2, PLOD3, PLPP1, PLXDC1, PM20D2, PML, PMVK, PNCK, PNLIP, PNLIPRP2, PNRC2, PODXL, POGLUT1, POLD2, POLD4, POLR1B, POLR1D, POLR1E, POLR2A, POLR2B, POLR2D, POLR2E, POLR2G, PON3, POPDC1, POSTN, POU2F2, PPARA, PPFIA4, PPIA, PPIF, PPIL2, PPM1E, PPP1CC, PPP1R12A, PPP1R15A, PPP1R1B, PPP2CA, PPP2R1B, PPP3CA, PPP3R1, PPP4R3A, PRAG1, PRDM6, PRDX4, PRIM2, PRKACA, PRKACB, PRKAG1, PRKAR1A, PRKAR2A, PRKCA, PRKCD, PRKCE, PRKG1, PRLR, PROS1, PRPH, PRPSAP1, PRRC1, PRRC2C, PRRT1, PRSS3, PSENEN, PSG3, PSMA3, PSMB5, PSMB7, PSMC3, PSMC5, PSMD12, PSMD2, PSMD4, PSMD5, PSMD8, PSMD9, PSME3, PSMF1, PSRC1, PTDSS1, PTEN, PTGER3, PTGES, PTGES3, PTGFR, PTGIS, PTGR1, PTK7, PTPN1, PTPN13, PTPN23, PTPRCAP, PTPRS, PTTG1IP, PTTG2, PUM3, PURA, PUS7L, PXDN, PXMP4, PXN, PYGB, QKI, QRSL1, RAB1A, RAB27B, RAB28, RAB31, RAB34, RAB38, RAB4B, RAB5B, RABAC1, RABGAP1, RAC1, RAD23A, RAD51, RAD51D, RAG1, RAI2, RALBP1, RAMP2, RAMP3, RAPGEF3, RARS1, RASGRP2, RASSF9, RB1, RBBP4, RBBP8, RBBP9, RBM39, RBMX, RBPMS, RCAN1, RCAN2, RCE1, RCL1, RCN2, RCN3, RECQL5, REL, RESP18, RET, RETREG1, RFC4, RFTN1, RFXAP, RGL4, RGS1, RGS2, RGS5, RGS8, RHEB, RHOB, RHOD, RHOQ, RHOT2, RIGI, RIT1, RLIM, RMND1, RNASE4, RNF113A, RNF145, RNF149, RNF151, RNF168, RNF213, RNF32, RNH1, ROBO1, ROPN1L, RPL22, RPL23A, RPL24, RPL26L1, RPL27, RPL27A, RPL28, RPL31, RPL36, RPL36A, RPL3L, RPL41, RPL7, RPL8, RPLP0, RPP25L, RPP30, RPP40, RPS20, RPS27A, RPS6KA2, RPS6KA3, RPS6KA5, RPS7, RRAGD, RREB1, RRN3, RSL1D1, RSRC1, RSU1, RTF2, RTKN, RUNX3, RUVBL2, RXRA, RXRG, S100A10, S100A11, S100A4, S100A8, S100P, S1PR3, SACK1D, SACK1H, SAE1, SAMD9, SAMD9L, SAMHD1, SAMSN1, SAP18, SAP30, SASH1, SAT1, SCAF11, SCAMP2, SCN11A, SDC1, SDC2, SDHB, SDHC, SEC23IP, SEC24A, SEL1L, SELPLG, SEMA6D, SENP2, SEPTIN2, SERF2, SERPINA1, SERPINB1, SERPINE1, SERPINE2, SEZ6L2, SF3A3, SGCA, SGIP1, SGTA, SH2B2, SH3BGRL, SH3BP2, SHC1, SHC2, SHISAL1, SHMT1, SHMT2, SIAH1, SIDT2, SIKE1, SIRT5, SIX5, SKIL, SKP2, SLAMF7, SLC14A1, SLC16A1, SLC16A6, SLC1A1, SLC1A5, SLC20A1, SLC22A5, SLC24A3, SLC25A13, SLC25A20, SLC25A4, SLC26A4, SLC2A1, SLC30A1, SLC35D3, SLC36A2, SLC37A4, SLC38A7, SLC3A2, SLC47A2, SLC4A4, SLC5A1, SLC66A2, SLC6A11, SLC6A13, SLC6A6, SLCO4A1, SLIRP, SLIT3, SLPI, SLX1B, SMAD6, SMARCA1, SMARCA4, SMG1, SMURF2, SMYD1, SMYD2, SNAI2, SNAPC2, SNRNP200, SNRPA1, SNRPE, SNU13, SNW1, SNX24, SOCS3, SORBS2, SOX17, SOX9, SP1, SPACA7, SPATC1, SPC25, SPIN1, SPTAN1, SPTBN1, SPTLC2, SQLE, SRCAP, SRM, SS18L1, SSH1, SSRP1, SSX2IP, ST6GAL2, ST7, STAB2, STAG3, STAM2, STAP1, STAT4, STAT5A, STAT5B, STC1, STC2, STEAP1, STK38L, STK39, STMN1, STMN2, STX4, SULT1B1, SULT4A1, SUMO3, SUN1, SV2A, SVEP1, SWAP70, SYNE3, SYNGR1, SYNJ2, SYTL1, SYTL2, TAAR6, TAGLN, TAL1, TAP1, TBC1D9, TBX15, TBX3, TCEA1, TCEAL1, TCF7, TCF7L1, TCFL5, TCIM, TCTN3, TDP1, TEKTIP1, TENT5C, TERT, TESK1, TFAP2B, TFDP1, TFF3, TFR2, TFRC, TGFB3, TGFBR3, TGM2, THBS1, THOC7, THRB, THTPA, TIAL1, TIMM17A, TIMM8A, TIMP3, TIPARP, TK1, TKTL2, TLE1, TLE2, TLE3, TLL2, TLN1, TLN2, TLR3, TMA16, TMC5, TMEM125, TMEM184A, TMEM43, TMEM45B, TMEM59, TMOD1, TMPO, TMSB4X, TNF, TNFRSF10B, TNFRSF11A, TNFRSF12A, TNFRSF25, TNFSF10, TNFSF4, TNNT2, TNPO3, TOMM7, TOP1, TOP2A, TOR1B, TOX2, TP53, TP53BP2, TP53INP1, TPBG, TPI1, TPM3, TPR, TPRA1, TRADD, TRAF6, TRAK2, TRAM1, TRAM2, TRIM10, TRIM24, TRIM38, TRIM59, TRIO, TRIP13, TRIP6, TRMT61A, TRNP1, TRPV2, TSC1, TSC22D1, TSHZ1, TSPAN32, TSPOAP1, TTC22, TTC23, TTC28, TTC7B, TTC9, TTF2, TTK, TTLL12, TUBA1A, TUBB, TUBB2A, TXNDC16, TYMS, TYRP1, UAP1, UBA52, UBAP2, UBE2D4, UBE2E2, UBE2G2, UBE2R2, UBL3, UCK2, UGCG, UGDH, UGT2B7, UQCRB, UQCRQ, UROS, USP15, USP34, USP36, USP48, UTRN, VAMP1, VAMP3, VAMP8, VARS1, VAV3, VCAM1, VCAN, VCP, VEGFA, VEGFB, VEGFD, VIL1, VPS25, VPS37C, VPS8, VWA5A, VWA8, WARS1, WASHC3, WDPCP, WDR74, WDR76, WNK4, WNT2, WNT3, XPC, XYLB, YARS1, YIPF4, YWHAG, ZAP70, ZBED5, ZC2HC1A, ZC3H12D, ZCCHC18, ZFP36L1, ZFP36L2, ZFP64, ZFPM1, ZKSCAN1, ZNF140, ZNF3, ZNF320, ZNF45, ZNF460, ZNF532, ZNF593, ZNF615, ZPR1, ZSCAN29
